Paper: PMC10654515
Source: Rummagene, which extracts columns of genes from supplementary tables. Genes are given as human symbols even where the study used another organism, and not in the table's order.

Column: 41467_2023_43245_MOESM4_ESM.xlsx-Protein_Groups-Gene_Name
Caption: in the human PC cell line VCaP, which harbors an endogenous TMPRRSS2-ERG gene fusion event**1**  Supplementary Data 1
Genes (1178): ATP1B3, PSMD7, ARFGEF2, GART, TPP1, RPS3A, CCT3, SCARB2, SNRPA1, STRBP, RRP15, WDR82, PSMC1, NME2, SRP14, LUC7L2, PSMD12, COX17, C1QBP, RPL21, LSS, SNRNP40, HEATR5B, CYB5A, RPA1, RPL36AL, ERG, HSPA8, TKT, KCTD5, DDOST, SRP9, TUBA1C, FUCA1, TMEM59, ZSCAN5A, TPT1, ATAD3A, DHRS7, KHDRBS1, PRPF3, TRAP1, USP15, SCAF4, MOGS, NDUFA7, CKAP5, PRPF31, DSG1, RACK1, RANBP1, RPS15, KCTD2, RPL17, LDHA, DNAJC10, PTRH2, PHB2, CCT7, CPSF7, CADPS2, CKMT1A, HMGN2, MT-CO2, GNS, EPCAM, GANAB, AASDHPPT, AMBP, SEC13, NDUFS4, TALDO1, NCBP1, CTSZ, MBLAC2, SEPTIN11, PBRM1, STK38L, SF1, PTMS, MARCKSL1, ALYREF, ARCN1, DBI, BANF1, EZR, NEB, PGAM5, PRPS1, FHIP1A, SLC25A5, RBM8A, SMC3, ARPC3, CTNNB1, DYNC1LI1, MED1, KPNB1, PAICS, STOML2, DDX1, SNU13, ACO2, HMGB2, SF3A1, HEXIM1, HNRNPU, RPL14, KRT18, ATXN2L, EPHX1, MOB2, EIF4A3, SF3B2, TBL2, TPM3, RPL11, SORD, NDUFA10, RBM42, SSR4, NIPSNAP2, LDHB, EIF2S1, PVR, HNRNPA3, ZNF326, SEC22B, PABPC1, SBSN, GOLGA2, ITM2A, RAB8A, LMAN1, PCMT1, AIFM1, CSRP1, NDUFA1, IVNS1ABP, RPL4, RPL8, ANP32B, AP2A1, ATXN2, RIF1, U2AF2, RPA3, PPIH, NAT10, EIF3B, LARS1, DPP7, GTF3C3, NME1, SMARCD2, DDX20, CDCA5, AHNAK, DHX30, NDUFS2, NOC4L, TCOF1, LTBP1, CAND1, YWHAQ, ATP5PD, RANBP10, KIF1C, VAPA, GTF3C1, PSMD2, CPSF6, CSE1L, IQGAP2, PRSS3, RAD23B, PSMC5, TPR, RPS21, MARK2, RHOA, CCT6A, PSMB3, DIABLO, PAFAH1B1, ANP32A, ZBTB2, HSPA4, SMCHD1, TUBB, HSP90B1, PHGDH, LYAR, PRDX1, ARL8B, ZGPAT, REXO2, TAF4, PDHB, ENO1, HTT, TAB2, SDCBP, NDUFA13, MRPS21, CCAR2, CCT4, YBX3, PPIB, CTR9, HP1BP3, VDAC2, AGR2, UBA1, DLST, RAB10, PRDX4, DMAP1, MRPL15, SRSF5, RPL36A, GATD3, RPS2, WDR26, WBP11, NPM1, SF3B1, RFC1, SDHB, RTN1, CDK9, PRDX3, YWHAZ, RDH11, SF3B6, HDAC1, MYCBP, BLTP1, PTGES2, UQCRC2, OSGIN2, TMSB4X, PRDX2, MAOA, RAN, RPS6, ARL6IP5, SERBP1, TOP2B, DCTN1, SF3B4, CDC73, ATL3, EIF2B2, COG2, CLIC1, RPL37A, HPRT1, RBM4, SCYL2, YWHAG, HSD17B4, CEBPZ, ATP1A1, RUVBL1, TIMM9, DDX17, PUF60, HMGB1, HNRNPH2, RPL35A, EIF2S3, SV2B, ATP5F1A, DAP3, SUDS3, AHCY, RPS8, NABP2, SCP2, NDUFS1, EIF3D, MYBBP1A, SMARCA4, SF3B3, NDUFAF2, POLDIP2, PYM1, TMEM33, HNRNPF, RPL5, HSPA5, MYO1C, PA2G4, RPS23, RPL7A, HELZ, ANKRD28, TUBB4B, TXN, LEO1, TCP1, YTHDF2, GEMIN5, FAM162A, ACTL6A, U2SURP, RBM10, RPL30, CSF2, GADD45GIP1, HNRNPH3, SPTAN1, EIF3A, MRPS35, RBM39, MUC19, LARP7, LUC7L3, FKBP8, SMARCA2, GDAP1, SMU1, UGDH, FLII, MED31, EP400, MED4, RPN2, GAA, SF3A3, NUCLEOLIN, RPS24, DPY30, PDCD5, PRDX5, UPF1, PHF6, CTTN, HSPD1, OTUD4, RRBP1, MAEA, PTGES3, AK2, NDUFA8, PSMD14, P4HB, HNRNPL, USP11, RPL31, SUMO1, EVPLL, HCFC1, APIP, TMT1A, EIF3C, NDFIP1, IDH1, GLOD4, GTF2I, ITGA9, CENPK, CAPRIN1, ADAR, APOD, PRPF19, ZMYND8, ARHGEF33, PSMD1, NAP1L1, FARSA, GTF2F1, ACAT1, TARDBP, SUMO2, BCKDHA, ZNF473, RPL35, EIF6, ALDOA, TIMM50, ACTA1, RUVBL2, HADHA, RPL10, MYL6, RAB6A, ACAA2, TMED5, CCNK, UQCRFS1, AP3S1, DNAJA1, PCNP, RPL13A, PPP1R14B, PDIA4, CTNND1, RPS10, DUT, SRSF2, WNK2, VPS37B, RPL6, DDX19B, PCCB, RRP1, USP8, HNRNPC, COPE, SRSF11, FKBP1A, SLC39A7, SND1, IMMT, DLD, RPL9, GPI, USO1, SET, EWSR1, GLUD1, SUCLG2, PCBP1, CD2BP2, RAD21, IQGAP1, APOOL, ETFA, ACAP2, OR3A2, GID8, RAB7A, OTUB1, SCD, HNRNPA2B1, HK1, PDCD11, MDH2, GNG12, NMNAT1, ADGRV1, PKM, UQCRB, DYNLL2, STIP1, EIF5B, HNRNPLL, SKIC3, FH, SEC61A1, SFPQ, FRYL, KIFC1, COXFA4, RPN1, NUDT21, TXNDC12, RPL36, SNRPD3, PPT1, SEPTIN7, XPO1, HIC2, HNRNPD, XPOT, PRPF6, RPS16, G3BP2, HSPA6, PDIA6, SMARCC2, MT-ATP6, GRHPR, LIG3, SPIN3, EIF4A1, KIF5C, IRS2, NAPA, CBX3, ABCB6, RPA2, RTCB, RPL18, QARS1, ATP5PB, PRPSAP2, RBBP4, GGH, ILF3, FKBP4, SNRPF, TMA7, ADIRF, GPATCH8, POLR1A, SLC25A6, LSM8, EIF3K, IMPDH2, SLAIN2, ZC3H13, ERP44, MATR3, SNRNP200, SPTBN2, UBA52, RAB1A, COPB1, EIF2B5, PARK7, RPL15, DDB1, LSM14A, NOP2, CEP97, RPL27, CDH1, NUMA1, LGALS3BP, RAB11A, TMX3, ATP5F1B, NT5C2, EIF3L, AP2B1, NSRP1, S100A9, TSR1, CAPZA1, RPL26, CAMSAP3, RPS3, LARP1, LIMA1, SNRPE, IPO8, ARMC8, PPP6R3, EPRS1, PTDSS1, UBE2L3, KATNAL2, PCYOX1, SVIL, SEPTIN9, NDUFA5, ATAD3B, DHX9, PABPN1, DECR1, KLK2, RANGAP1, BBOF1, PHB1, LIPJ, TTN, S100A8, TSPAN3, NOP56, SMC1A, KARS1, MRPL50, RANBP2, RFC3, PAXX, ZRANB2, ATP5PF, PCBP2, CSNK1A1, TUBB3, SLC25A1, FAF2, RAD50, EIF4E, ECHS1, PRRC2B, DKC1, RTRAF, PHF10, TRRAP, HSPA9, SLC25A3, PGK1, MRPL47, RALA, AKAP13, DCTN2, EXOSC9, EXOSC4, ZFR, ATP8A1, HNRNPUL1, TMPO, MRPS34, PSMD4, CCT5, TEKT5, AP3B2, MYH10, VARS1, FKBP3, APEX1, AFF1, ATP6V1A, FBL, DNAH2, CTNNA1, ARFGEF3, PDIA3, RPL22, ATP5MK, DLAT, MTX2, CLNS1A, EEF1B2, CFL1, STAU1, RBM17, CLP1, ARF1, COL1A2, UBR5, RPL23, ECPAS, CCNT2, EIF3H, SLC16A1, ACTR3, ADD3, MGA, PDAP1, DRG1, TRIM28, EIF3F, RPLP1, ACSS1, WDR17, MAP3K7, DDX3X, HNRNPA0, DNAJA2, PRMT5, CAPZA2, SPTBN1, POLR2B, AMD1, NDUFV1, MEN1, CANX, VCP, PRRC2A, NPEPPS, RPS14, GTPBP4, CHERP, DHX15, ARHGDIA, DAD1, MTA1, SRP68, IARS1, NDUFS8, CNTLN, HDAC2, TMEM126B, HSP90AA1, CAD, ABCF1, MRPL43, MRPS25, DNAH17, PRPSAP1, RPS9, PTS, SART3, TJP2, DDX5, MCM6, SIN3A, SNRPB, DDX41, ILF2, SMARCC1, BCLAF1, CBR1, ALDH18A1, OTOP3, PRXL2A, WDR77, NARS1, ACTR1B, MRPL44, YTHDF1, INTS7, RAB2A, GCSH, TXNL4B, NDUFV2, ATP5MG, TPH1, FASN, RPL13, RIOK1, LSM6, ACSM3, RPL28, DHX36, RPL7, SERPINB6, RPL12, RPS4X, PLBD2, RPL10A, CRYBG1, S1PR1, PRKAR1A, ABCE1, SRRT, QPCT, HMGN1, CBR4, XRN2, UIMC1, EIF3E, PSMD10, KCTD17, MAP4, ATP5F1C, PCNA, SLC3A2, CORO1C, NOLC1, WTAP, LONP1, MTBP, RPL19, NRAP, RPLP0, DYNLRB1, RPL3, VDAC1, ACTR1A, XRCC5, NOP10, PSMD13, BCAM, SLC25A11, MIF, ANKFY1, TENT4B, LRPPRC, SAE1, AR, SPINDOC, MRPL49, PRKCSH, MACF1, PGAM1, SRPK1, TOMM22, FLNB, TMSB10, YWHAE, SYTL2, TOP1, PPA1, AGK, MAGEF1, HNRNPDL, NDUFA2, STK38, RPL34, GNB2, SRSF4, HDGF, SNRNP70, H4C1, PSMB1, CDC5L, DDX23, ACP3, TUBAL3, ADRM1, MTDH, MAP7, DZIP3, GNL3, SLC30A9, COMT, SPON2, SNRPG, CNTRL, STRAP, MED14, RPS27L, NDRG1, SERPINB4, EIF4B, PDCD6, RPS12, GEMIN4, TOLLIP, HSP90AB1, CYC1, HNRNPK, DBN1, PPP1CB, ST13, TPD52, CHD4, GNAI1, ERGIC1, RAB1B, GEMIN2, CSNK2A3, RPS15A, PSMD3, LRP10, SRRM1, SEC16A, EIF4G1, SCFD1, NOP14, EIF2B1, VAPB, RAB14, APMAP, CD9, HNRNPM, TUBA4A, IDH2, SDHA, PAFAH1B2, CHCHD2, PSMD6, GEMIN6, PSMD11, PRPF40A, SEPTIN2, USP7, DYNC1I2, GDI2, COPB2, RPS29, HADH, CHCHD3, TFRC, LSM4, SMARCB1, SKP1, PRPF8, HSPA1B, SMN1, CNN1, ACTBL2, CMBL, GOT2, ASCC3, RBMX, CCT8, PSMC4, COPRS, SSB, MTPN, ATP2C1, RPS17, COPZ1, RPL32, RPSA, DNAH8, SRSF7, ERP29, TJP1, KIF2A, RPL27A, EIF3M, SNRPC, HNRNPAB, EFTUD2, WIZ, MRPL22, EIF3G, H2BC13, CCT2, TXNL4A, RAB8B, RPL23A, NSUN2, SNRPB2, TBL1XR1, PFN2, ECH1, TM7SF2, SUN2, HNRNPH1, RPL18A, RO60, PRUNE2, ARID2, NACA, HDX, RPS7, LRRFIP1, DDX6, DCP1B, NDUFS7, KTN1, DDX39A, PTMA, PSMC6, ASPH, APP, DYNC1H1, PRKACB, TMOD3, RPS25, COPA, CTSD, RPS27, COX5A, PRKDC, TIFAB, TET2, RPS26, SYNCRIP, CCAR1, TWF1, ATP5IF1, PSMB5, HNRNPR, MRPL55, SLC25A13, EEF1D, MYL12A, BOLA2, TMED10, FARP1, G3BP1, RNPS1, TAB3, SRSF3, GLTP, RPS20, PAF1, RABL6, EXOC1, RPS19, CAPZB, DMD, MRTO4, YWHAB, MYH9, RSL1D1, RBM25, CLASP2, QPCTL, YAP1, RPS5, SF3A2, SEC61B, SF3B5, DDX21, ATAD5, ZMPSTE24, GNB1, NSF, CYCS, NDUFB10, CTBP1, MRPL12, STT3B, EIF4A2, BRI3BP, GCN1, KIF11, LOC102724594, NFIB, ELAVL1, TRIM21, TMEM192, YBX1, RCN2, PRKAR2A, ZNF292, CALR, ACAN, SRSF6, SLC1A5, H2AC14, RPS28, NDUFA9, RBM5, OXCT1, ERH, NDUFAF4, NAP1L4, GTF3C4, CS, ANXA7, PPP2R1A, PRPF4, RPLP2, MRE11, EEF1A2, GLO1, HDAC4, TNRC6B, LRRC59, ARF5, ATP2A2, SYNRG, PFN1, MARCKS, RPL38, SACS, DDX46, SRSF1, OGDH, MRPL17, EIF5A, HNRNPA1, MIDEAS, LSM2, AIMP2, THOC2, PSMC2, SNRPD1, SPIN1, LETM1, EIF1AX, CKB, HSPE1, MRPL4, CSTB, NONO, MYO1B, PDHX, UBE2V1, UQCRC1, PFKM, CIRBP, PPIA, YY1AP1, TRIM34, RBM44, PSMD8, SHMT1, CCDC88C, SUB1, SSBP1, TMED9, SGSH, HYOU1, RPL29, RAB5C, THRAP3, OXSR1, RPS13, RCC2, FARSB, NIPSNAP1, VCL, BCAP31, NDUFS3, TUFM, PPM1B, PARP1, ATP5PO, RARS1, MED15, ROCK1, PRPS2, OGT, CEP350, YPEL5, EIF2S2, TAF5, FUS, MCM7, CES1, GAPDH, ACTN4, CTNNA2, MRPL3, IRAG2, HADHB, RPL24, CLPX, CLTC, PRMT1, CNOT9, MON2, AKAP8L, HDHD5, MSI2, FYN, PSMC3, CCDC47, FAT3, FUBP1, PYCR1, TMED2, ACTG1, MRPS27, TXNRD1, SMARCE1, ETFB, PURB, MTA2, MCM3, MRPS23, PDHA1, TAB1, GOLGA3, MED23, PROSER1, MDH1, EEF2, HUWE1, ALDOC, TC2N, PPP1CA, DARS1, ARID1A, PURA, XRCC6, RTN3, PEBP1, ELOC, CALM3, ATP5F1D, MYEF2, CYB5R3, MRPL53, RPS18, PELO, MRPL19, PSMA4, PTBP1, UQCRQ, OSBPL8, ARPC4, GFUS, DCAF7, TSLIG3B, SNRPD2, ADD1, FAM120A, ARPC5L, ACSL1, HSPH1, MOB1A, MYO1D, XTBD1, TPP2, BSG, RPS11, ACSL3, CPD, EEF1G, MLEC, VPS35, PSPC1, MYO6, SRRM2, TPI1, BAZ2B, KPNA2, ZNF639, PRDX6, SLC35F6, MRM1, PTPRF, ARF4, EIF3I

Column: 41467_2023_43245_MOESM4_ESM.xlsx-Putative_ERG_binding_proteins-Unnamed_1; 41467_2023_43245_MOESM8_ESM.xlsx-Figure_1C-Unnamed_1
Caption: in the human PC cell line VCaP, which harbors an endogenous TMPRRSS2-ERG gene fusion event**1**  Supplementary Data 1
Genes (216): HSPA4, LIG3, ATP5F1A, NME1, SRRT, TAB1, RPS13, PDHA1, RPN2, SRRM2, SSB, ARF1, KTN1, CALR, SV2B, DDX17, PSMC3, ATP5PF, PHB2, UQCRC1, PSMD6, MRPL49, FH, IDH1, PA2G4, GANAB, NDUFA5, RPA3, PSMC2, PDIA6, LETM1, SNRPA1, CAPZA1, PSMC1, ALDOA, BCAP31, YWHAQ, PDHB, TOP1, CALM3, QARS1, TUFM, ATP5PB, LSM4, TAF4, RPS6, HYOU1, ATP5F1D, MYCBP, TPI1, MT-CO2, NIPSNAP2, GLUD1, DLD, SRP9, NSF, ATP5F1C, DYNC1LI1, ERG, ALYREF, LRRFIP1, RAB11A, PARP1, LIMA1, ACTN4, BCLAF1, PRDX2, HP1BP3, PFN1, YWHAZ, MYH9, ACSL3, HNRNPD, PSMC6, PRPF19, RAD23B, GAPDH, HADHB, PSMC5, LRRC59, H2BC13, TMED10, CKMT1A, ACAT1, TMPO, LDHB, RCN2, FASN, ATP5PD, HNRNPF, VDAC2, NOLC1, HMGB2, PRDX6, RAB14, KARS1, SLC25A1, LRPPRC, PSMD12, SRSF2, GOLGA2, PRDX1, PKM, DCTN2, DDX1, NDUFS1, ERGIC1, YWHAG, H2AC14, ATP2A2, SND1, RALA, RPA1, MARCKS, MYH10, TMSB4X, ETFA, CANX, CAPZA2, SCARB2, TKT, IMMT, RPL31, ARCN1, XRN2, ATP5F1B, PSMC4, CTNNB1, PEBP1, PTMA, ATP5PO, ATP5MG, PDHX, MRPL12, NDUFS2, SSR4, PPIB, PAXX, RPL38, SEPTIN2, MTX2, RDH11, RBM4, PDAP1, AHCY, GPI, PYCR1, HSPE1, ATAD3A, RRBP1, SUB1, SRP14, PDIA4, OTUB1, CYB5A, AGR2, RAN, PPA1, MTDH, MYL6, STOML2, RAB10, CKB, HSP90B1, FAM120A, CBR1, TCOF1, SRP68, HADH, CDH1, IDH2, RAB1B, TFRC, PGK1, PABPN1, PSMD1, SET, RPN1, EWSR1, ENO1, RTRAF, YWHAB, HMGB1, NDUFS3, PHB1, RTN1, FKBP4, UQCRC2, SRSF1, RAB2A, MYL12A, VDAC1, SLC25A3, NDUFA8, ATP1A1, SDHA, FLNB, STIP1, CTNNA1, ATL3, EEF2, RAB7A, CYCS, TPM3, DLST, LDHA, RPS29, PGAM5, DLAT, RTCB, SLC25A13, MDH2, PYM1, PRDX5, EIF2S3, PDIA3

Column: 41467_2023_43245_MOESM5_ESM.xlsx-in_common_FDR_0_05_up-Unnamed_1
Caption: revealed significant overlap between both upregulated and downregulated genes (Fig. 4a, b, Supplementary Data **2**)  Supplementary Data 2
Genes (43): ATP8B1, TMC6, CRYBG2, ABCA1, AASDHPPT, BAIAP2, EPS8L1, EPB41L1, PMEPA1, BASP1, CIC, ADRB1, SMIM15, ZFAND6, SIPA1, UBR1, INPP5A, CROT, PABPC4, PER2, AKAP8L, TDRD7, SLC39A6, ZNF385A, SGMS2, TECPR2, HOXC6, PTCH1, RAB3B, GRB2, FLOT2, EME2, IDUA, WDR37, PTPRM, RASSF5, CAMSAP2, ZNF513, VPS33A, IKZF4, CCNO, ORAI2, PAK4

Column: 41467_2023_43245_MOESM5_ESM.xlsx-in_common_FDR_0_05_down-Unnamed_1
Caption: revealed significant overlap between both upregulated and downregulated genes (Fig. 4a, b, Supplementary Data **2**)  Supplementary Data 2
Genes (50): NIF3L1, GGH, CWF19L1, JOSD1, CYB5B, BACE2, CABLES1, TMEM109, HUNK, RORB, ZFP1, LETMD1, PRR11, FOSL2, ZNF726, MPHOSPH9, CCNB1IP1, DEPDC1B, TNFRSF21, DENND5A, MMS22L, CEBPG, WDR75, AEN, KLF10, PHF5A, C4orf46, ATOH8, PTDSS1, MYO19, POLR1B, FBXL20, ZNF146, KIF2C, AJUBA, EXTL3, PDS5A, HSD17B6, CCL28, PTGER4, NEMP2, TIMM21, MBNL2, STRN, ST6GAL1, POU2F1, CDK2, ATP2A2, CKS1B, FASTKD1

Column: 41467_2023_43245_MOESM8_ESM.xlsx-Figure_4B_log2_FPKM-Figure_4B_log2_FPKM
Caption: Source Data
Genes (93): PMEPA1, NEMP2, AASDHPPT, HUNK, STRN, AKAP8L, RORB, WDR75, RAB3B, ABCA1, LETMD1, EPB41L1, BASP1, MBNL2, SGMS2, EME2, CCNB1IP1, CEBPG, RASSF5, PRR11, POU2F1, AEN, PHF5A, CCL28, CKS1B, ADRB1, CROT, ATOH8, TMC6, CAMSAP2, CCNO, ATP2A2, ATP8B1, NIF3L1, TECPR2, VPS33A, BACE2, BAIAP2, GRB2, KLF10, TNFRSF21, DENND5A, MMS22L, ST6GAL1, MYO19, FASTKD1, AJUBA, PTDSS1, ZNF726, GGH, CYB5B, CWF19L1, CABLES1, TMEM109, FBXL20, IDUA, ZFP1, SMIM15, PAK4, C4orf46, PTPRM, PABPC4, CRYBG2, PDS5A, ZNF513, HOXC6, IKZF4, DEPDC1B, SIPA1, JOSD1, FOSL2, POLR1B, TIMM21, TDRD7, CIC, CDK2, PTGER4, ZNF385A, PTCH1, FLOT2, SLC39A6, EXTL3, EPS8L1, WDR37, UBR1, ORAI2, INPP5A, MPHOSPH9, KIF2C, ZFAND6, HSD17B6, PER2, ZNF146

Column: 41467_2023_43245_MOESM8_ESM.xlsx-Figure_4D-Unnamed_1; 41467_2023_43245_MOESM8_ESM.xlsx-Figure_4D-Unnamed_10
Caption: Source Data
Genes (198): CENPE, RPA1, MSH2, RAD50, SNRPB, PLK1, TFRC, CHEK1, CCNB2, MMS22L, LUC7L3, CSE1L, UNG, SMC6, ILF3, PSMC3IP, PPM1D, MYC, CBX5, CTCF, BUB1B, RNASEH2A, RRM2, GINS1, RAD51AP1, KIF18B, WDR90, FASTKD4, NAA38, TCF19, RAN, POLD2, DCLRE1B, KPNA2, CENPM, PSIP1, CDKN2C, CNOT9, MRE11, MCM6, SPC25, RAD51C, IPO7, DSCC1, POLE, E2F8, SPC24, TRIP13, MLH1, AURKB, CDKN1A, KIF2C, RBBP7, POLE4, CDKN1B, MCM2, SMC1A, NUDT21, DCTPP1, PTTG1, HMGA1, RPA3, NME1, CDC20, MCM4, MAD2L1, RFC3, HMGB3, DLGAP5, TMPO, HMMR, CTPS1, SMC3, SHMT1, BARD1, NUP107, MTHFD2, UBE2S, MCM3, CDCA3, NASP, KIF4A, HNRNPD, DNMT1, PAICS, NUP153, SUV39H1, KIF22, STMN1, TIMELESS, EZH2, ORC6, RPA2, BRMS1L, CIT, EIF2S1, PMS2, CDC25B, JPT1, CDCA8, USP1, BIRC5, TRA2B, LMNB1, GINS4, PRPS1, CKS2, SRSF1, AK2, MKI67, CCNE1, XPO1, CDKN3, HUS1, TK1, TIPIN, PRKDC, DEPDC1, DEK, DUT, GSPT1, LIG1, TUBB, RANBP1, DONSON, GINS3, SPAG5, MELK, PA2G4, ORC2, TUBG1, PLK4, POLD3, NBN, ASF1B, PPP1R8, ING3, ATAD2, XRCC6, AURKA, CCP110, SYNCRIP, WEE1, SRSF2, NOLC1, POLD1, PHF5A, EED, ANP32E, DIAPH3, CDC25A, ZW10, ESPL1, BRCA2, NAP1L1, RAD1, PRIM2, LYAR, UBE2T, MCM5, PNN, PCNA, TP53, CDK4, NOP56, SSRP1, ASF1A, NUP205, DCK, POP7, SLBP, MXD3, RACGAP1, HELLS, CDKN2A, MCM7, LBR, SMC4, MYBL2, UBR7, RFC1, STAG1, TACC3, POLA2, PAN2, NCAPD2, HMGB2, DDX39A, EXOSC8, RAD21, PRDX4, TOP2A, RFC2, CKS1B, PDS5B, BRCA1, CHEK2, CDK1

Column: 41467_2023_43245_MOESM8_ESM.xlsx-Figure_4D-Unnamed_19; 41467_2023_43245_MOESM8_ESM.xlsx-Figure_4D-Unnamed_28
Caption: Source Data
Genes (190): BIRC5, RAD23B, SYNCRIP, NUCLEOLIN, TROAP, PTTG1, WRN, EGF, BCL3, CDC25B, PML, ABL1, HMGN2, UBE2C, RASAL2, MEIS1, CDC45, UBE2S, SAP30, CUL5, BARD1, SLC7A5, ARID4A, SUV39H1, NDC80, LMNB1, PAFAH1B1, RAD21, SFPQ, YTHDC1, RBL1, BUB3, NUMA1, RPS6KA5, NEK2, SQLE, POLE, CDKN1B, RPA2, CHMP1A, NSD2, HNRNPD, CTCF, STMN1, UCK2, ORC6, NASP, NUP98, KIF4A, MYBL2, PRP4K, SMAD3, POLQ, PRMT5, TOP1, XPO1, DTYMK, E2F1, TRA2B, MNAT1, ODC1, TENT4A, PLK4, PRC1, INCENP, CUL3, E2F3, CDC25A, MCM3, CHEK1, DKC1, HSPA8, CCNB2, PLK1, TRAIP, EZH2, RBM14, HIF1A, FBXO5, PDS5B, CHAF1A, TNPO2, DDX39A, ATRX, KIF22, NOLC1, LBR, TLE3, CENPE, CUL1, MYC, SRSF10, CDK4, HMGB3, CENPF, CDKN2C, BUB1, CCNT1, TPX2, EXO1, CDKN3, STIL, SRSF1, KIF15, KMT5A, CCNF, E2F2, SMC4, SNRPD1, CKS1B, HIRA, CASP8AP2, MKI67, CDC27, NUSAP1, KIF11, KPNB1, AURKB, HMMR, RAD54L, CDK1, FOXN3, CENPA, NOTCH2, RACGAP1, STAG1, KIF23, PBK, POLA2, MAPK14, MCM2, SLC12A2, TTK, HMGA1, MAP3K20, CDC7, TOP2A, TFDP1, TACC3, SMC1A, SS18, ORC5, GINS2, SMARCC1, CCNA2, MCM6, DR1, PURA, ATF5, HUS1, SLC38A1, LIG3, ESPL1, TMPO, MCM5, KNL1, CDC20, SLC7A1, CKS2, KIF2C, SRSF2, MTF2, KPNA2, G3BP1, CDC6, E2F4, UPF1, FANCC, KATNA1, CCND1, AURKA, KIF5B, KIF20B, HNRNPU, MT2A, MAD2L1, PRIM2, CUL4A, JPT1, ILF3, CBX1, AMD1, SMC2, ODF2, EWSR1, MARCKS, BRCA2, DBF4, GSPT1, NUP50
